Paper: PMC10197475
Source: Rummagene, which extracts columns of genes from supplementary tables. Genes are given as human symbols even where the study used another organism, and not in the table's order.

Column: 12885_2023_10923_MOESM4_ESM.xlsx-STADlasso_coef_final-Unnamed_0
Caption: 389 genes were identified as being related to the KDM phenotype. After combined with **2**  Additional file 4. Supplementary table 2
Genes (14): FXYD1 MAP3K10 RPS4Y1 ABCG4 CKAP4 SNCG TPGS1 PSMG3 KDM4A PIEZO2 GAMT ACSS3 PCDHB5 SYT6
